Paper: PMC11600951
Gene lists read by software from the paper's tables and supplementary files (Rummagene). Names were converted to human gene symbols, whatever the organism studied; row order is not kept.

Column: itt-13-631.nxml-Table_1-Encoding_genes
Genes (5): HMGCR, CETP, PCSK9, LDLR, NPC1L1
